Paper: PMC7285920
Source: Rummagene, which extracts columns of genes from supplementary tables. Genes are given as human symbols even where the study used another organism, and not in the table's order.

Column: ol-20-01-0075.nxml--Ensemble_IDs
Caption: cysteine rich domain 2 and Pentraxin 3 (PTX3), as presented in Fig. 2C and **Table II**  Detailed information of the prognostic fifteen-mRNA signature from The Cancer Genome Atlas databaseCES1GPR1TEX261WFDC2SLC16A11DESAHNAK2DDIT4LSTAC2PTX3ATP13A5MSTNBMP2HIST3H2A
Genes (14): AHNAK2, ATP13A5, BMP2, CES1, DDIT4L, DES, GPR183, H2AC25, MSTN, PTX3, SLC16A11, STAC2, TEX26, WFDC2

Column: ol-20-01-0075.nxml--mRNA
Genes (14): AHNAK2, ATP13A5, BMP2, CES1, CMKLR2, DDIT4L, DES, H2AC25, MSTN, PTX3, SLC16A11, STAC2, TEX261, WFDC2
